Paper: PMC7159462
Source: Rummagene, which extracts columns of genes from supplementary tables. Genes are given as human symbols even where the study used another organism, and not in the table's order.

Column: AGE-48-228-s006.xlsx-Sheet3-gene_symbol
Genes (147): JUNB, GCDH, IER2, CIRBP, FAM174C, CBARP, C19orf25, RNASEH2A, RAD23A, OR7G3, ZNF77, TCF3, OR7D2, MIDN, ARHGAP45, MBD3, DOT1L, TLE2, TMIGD2, RNF130, PRDX2, LSM7, NDUFS7, APC2, OR7G1, SMIM24, LINGO3, MAPK9, MAN2B1, FLT4, ZNF317, ABCA7, HIBCH, EBI3, MKNK2, ATP5F1D, AP3D1, LYL1, TRIR, WDR83OS, CSNK1G2, DNASE2, RAX2, APBA3, PLIN4, PRTN3, ELANE, OAZ1, PMS1, OR7E24, TLE6, CACNA1A, OSGEPL1, DHPS, ATCAY, NFIX, ZNF878, GNA11, MOB3A, MPND, KLF16, PLEKHJ1, GRIN3B, RASGEF1C, YJU2, CNOT6, IZUMO4, GFPT2, PLIN5, MED16, TRMT1, KISS1R, FARSA, SYCE2, TJP3, ZFR2, ONECUT3, MRPL54, MAST1, PCSK4, ADAMTSL5, SIRT6, GADD45GIP1, KLF1, STK11, ABHD17A, S1PR4, ANKRD24, PIP5K1C, HDGFL2, CALR, ZNF556, MSTN, PLPP2, MFSD12, NACC1, GET3, GAMT, WDR18, TMEM259, AKAP19, SCGB3A1, NMRK2, HOOK2, REXO1, MIER2, ANKAR, FBXW9, SBNO2, SH3GL1, PEAK3, MEX3D, UBXN6, STAP2, TEKTIP1, SPMAP2, CHAF1A, POLR2E, R3HDM4, EEF2, MUC16, SHD, RPS15, NCLN, STX10, WDR83, FZR1, REEP6, BTBD2, ORMDL1, ZNF709, SCAMP4, CNN2, TNPO2, PLK5, FSD1, DAZAP1, ATP8B3, CREB3L3, MATK, GNA15, ZBTB7A, SLC40A1, MAP2K2, ARID3A, BEST2, EFNA2
